Paper: PMC13783669
Source: Rummagene, which extracts columns of genes from supplementary tables. Genes are given as human symbols even where the study used another organism, and not in the table's order.

Column: v1.xml-Table_1-Functional_class
Genes (11): SF3B1 RUNX1 MYBL2 GFI1B CDX2 RIOK2 SETD2 TP53 BDH2 CSNK1A1 ASXL2
